Source: Rummagene, which extracts columns of genes from supplementary tables. Genes are given as human symbols even where the study used another organism, and not in the table's order.

Genes (9): VSIR RELA GRIN2B SLC30A8 BCL11A EMX1 BRCA2 FANCF SCN9A
Column: 13059_2026_4241_MOESM2_ESM.xlsx-Supplementary_Table_4-Target_protospacer_sequences_used_in_this_study

Paper: PMC13746480
